Paper: PMC3294074
Source: Rummagene, which extracts columns of genes from supplementary tables. Genes are given as human symbols even where the study used another organism, and not in the table's order.

Column: v1.xml-Table_2-Disease_Gene
Genes (10): ADA, AK2, CORO1A, FOXN1, IL7R, JAK3, LCK, LIG4, PNP, PTPRC
